Gene lists read by software from the paper's tables and supplementary files (Rummagene). Names were converted to human gene symbols, whatever the organism studied; row order is not kept.

Genes (6): BTC, FST, INHBA, KPNA1, PTHLH, SERPINB2
Column: fonc-07-00258.nxml--Up-regulated
Caption: amplifications were performed as follows: initial denaturation at 95°C for 5 min, followed by **4**  Primer sequences and annealing temperaturesBCLAF1BRCA1BUB1CCL21CCL26CYP24A1GADD45AGAPDHHPV11E6HPV18E6IL8JUNMCM2MCM6MMP1MMP9MTTPNOX1P21P53PDK4STARD7TP53INP1TSHBZIC1

Genes (8): BCL6, CYP1A1, CYP24A1, DMBT1, DUOX2, LOXL4, MMP12, STOM
Column: fonc-07-00258.nxml--Unnamed_3

Genes (22): BCLAF1, BRCA1, BUB1, CCL21, CCL26, CXCL8, CYP24A1, GADD45A, GAPDH, JUN, MCM2, MCM6, MMP1, MMP9, MTTP, NOX1, PDK4, STARD7, TP53, TP53INP1, TSHB, ZIC1
Column: fonc-07-00258.nxml--Primer

Paper: PMC5672010
